Paper: PMC6195612
Source: Rummagene, which extracts columns of genes from supplementary tables. Genes are given as human symbols even where the study used another organism, and not in the table's order.

Column: 41598_2018_33975_MOESM2_ESM.xlsx-Table_S3-Unnamed_1
Caption: Datasets S1-S9
Genes (247): ABHD6 ADAM8 ADGRL4 ADM AEN AHDC1 AHI1 AMOTL2 ANKRD50 ANLN ANXA3 AOC2 ARG1 ARL5B ART4 ATF3 ATG10 B3GALT2 BACH1 BBS2 BCAT1 BCHE BCOR BCORL1 BDH2 BLTP3A BMP2 BNIP3 BNIP5 BOK C14orf93 C1orf116 C2orf76 C6orf132 CA6 CAMKMT CASP6 CCDC137 CCDC146 CCDC152 CCDC181 CCSER1 CDCA5 CDCP1 CDKAL1 CDKN1A CETN3 CFAP184 CHKA CHL1 CKM CLDN4 CLEC6A CLIC2 CMSS1 CNKSR3 COQ3 CRKL CSRNP2 CSTPP1 CYP39A1 DAPP1 DCBLD1 DCLK3 DCP1B DENND2C DEPDC1 DHCR7 DMGDH DRC2 DUSP5 DZIP3 EEF2K EFCAB7 EFNB2 ELMO1 EMC2 EMP1 EPDR1 EPHA2 EPHX3 ESD FAM117B FBF1 FGF18 FLRT3 FOSB FOSL1 FOSL2 FRY FSTL3 FZD4 GALK2 GAS6 GEM GJB2 GJB3 GJB4 GJB5 GLIPR1 GLS2 GPR65 GRB14 HAO2 HBEGF HIC2 HNF1A HS3ST1 HSD11B1 HSD11B2 HSPA12A HSPB8 HTR2B IFNAR2 IFT22 IFT80 IFT81 IFT88 IGSF3 IKBKE JAG1 JUP KCNG1 KCTD20 KLHL25 LAMA3 LAMC2 LGALSL LRRC4 LYPLAL1 LYRM7 MAB21L4 MAFB MAML1 MAP3K9 MCM8 MCOLN3 MEX3C MIDEAS MIDN MNAT1 MORN5 MRAS MS4A2 N4BP3 NCKAP5L NDRG1 NEDD9 NEURL1B NFIL3 NFKB2 NIBAN2 NIPAL1 NOXO1 NPHP1 NR1D1 NR6A1 NSMCE1 NUBPL OVOL1 PARD6B PCCA PCDH1 PEDS1 PELI1 PFKL PHF13 PIK3IP1 PKP2 PLA2G15 PLAGL2 PLGRKT PMEPA1 POLH PPP1R13B PRDM10 PTBP1 PTPRG RAB11FIP1 RABGEF1 RCBTB2 REL RHBDF1 RHPN2 RIN3 RND3 RNF24 RSRC1 RUNX3 SACK1D SDC1 SDS SERTAD2 SH3PXD2A SHFL SHMT2 SIPA1L2 SLC16A5 SLC25A25 SLC25A27 SLC2A6 SLC30A1 SLC6A20 SLC6A6 SNRK SOCS6 SOWAHC SPA17 SPNS2 SPRED2 ST3GAL1 STK17B STON2 STYK1 SYNPO SYTL3 TAT TBX3 TEAD4 TENM3 TENT4B TGIF2 TGM1 TMPPE TNFRSF11A TNFRSF12A TNFRSF1B TNRC6C TP53BP2 TRAF6 TRDMT1 TRIB1 TRIM25 TRIM36 TSC22D2 TSHZ2 WDR35 WNT9A ZBED4 ZBTB2 ZBTB34 ZBTB39 ZBTB8A ZDHHC23 ZNF438 ZNF703 ZYX

Column: 41598_2018_33975_MOESM2_ESM.xlsx-Table_S4-Unnamed_1
Caption: Datasets S1-S9
Genes (513): ABCA9 ABCC2 ABCC9 ABCD1 ABCG8 ABI3BP ABTB2 ACHE ACKR5 ADAMTS5 ADAMTSL4 ADAMTSL5 ADARB1 ADCY9 ADCYAP1 ADGRF5 ADGRL3 ADGRL4 AGMAT AGPAT1 AHDC1 AHI1 AIFM2 AKAP6 AKT3 ALOXE3 ALPK2 AMOTL2 ANGPTL1 ANKRD6 ANKS4B ANO4 ANO6 AOC2 AP1S2 AP5S1 APBA1 APOB ARB2A ARHGAP39 ARHGEF9 ARMC7 ARMC9 ART4 ATG7 ATP2B2 BCKDHB BCORL1 BICD1 BLTP3A BMPR1B BMX BOK BSND C14orf93 C1QL4 C2orf76 C5orf63 C6orf132 CA6 CACNA1C CACNA2D1 CADM1 CADPS2 CALD1 CALHM5 CAMK4 CAMKMT CASP9 CBLN3 CCDC158 CCDC181 CCDC191 CCDC80 CCDC91 CCL17 CCL25 CCSER1 CD109 CD58 CDH16 CDIN1 CDK18 CDKAL1 CDKN2B CDS1 CEACAM18 CEP41 CETN3 CFAP184 CFTR CHM CHRDL1 CHRM2 CIDEB CIDEC CILP CIT CLCN5 CLDN11 CLDN15 CLDN2 CLDN5 CLEC1A CLEC6A CLIC2 CMSS1 CNDP1 CNN1 CNRIP1 COL12A1 COPG2 COQ3 CORO2B CP CPED1 CPO CPQ CREB3L3 CRISPLD2 CROCC CSF3R CTXN3 CYP27A1 CYP2S1 CYP39A1 DAPK2 DCBLD1 DCLK3 DDAH2 DDIT4 DEDD2 DEPDC7 DERL3 DGAT1 DHDH DIP2C DLGAP1 DMGDH DNAAF11 DNAL1 DNM3 DOK4 DPYSL2 DRC2 DTD1 DTNB DYNC2I1 DZIP3 E2F2 EEF2K EEPD1 EGLN3 EHD1 ELAVL4 EMC2 EPHA2 ERG ERI3 ETNPPL F8 FABP2 FAHD1 FAM131B FAM151A FAM181B FAXDC2 FBXL18 FBXL19 FGF1 FGFR4 FIBIN FILIP1 FKBP5 FLVCR1 FN1 FOCAD FOXP2 FREM2 FRMD3 FRRS1L FRY FTO GADD45B GALK2 GALNT18 GAS6 GDPD1 GFOD2 GJB2 GLB1L GLS2 GLYCTK GNG2 GNMT GOLT1A GPAT3 GPM6B GPR35 GPR84 GRIA1 GRP GULP1 HEXIM1 HFE HIC2 HLTF HMCN1 HNF1A HNF4A HNF4G HOXD8 HPSE HS6ST1 HSD11B1 HSD17B2 HSPA12A HTR2B IFNGR2 IFT22 IFT88 IGF1 IGF1R IGFBP5 IGSF3 IL17RB IL1R2 IL1RAP IL22RA1 INSYN2B ISM1 ISX ITGA3 ITGB3BP ITPKC JUP KCNG1 KCNH1 KCNMA1 KIAA0930 KIF5C KLF9 KLHL18 KLHL25 KRT79 LAMA4 LCT LDB2 LDB3 LEPR LGALSL LPP LRBA LRCH2 LRG1 LRRC4C LSAMP LTBP1 LY6G6C LYVE1 MAFB MAGI1 MAP2 MAP3K11 MATK MBD5 MBOAT2 MCOLN2 MCOLN3 MDFI MGAT3 MGP MIPOL1 MISP3 MMRN1 MN1 MNAT1 MNMIP1 MOB3C MOGAT2 MPDZ MRC1 MSI2 MT3 MTMR11 MTURN MYCT1 MYEF2 NAIF1 NCAM1 NCF2 NCKAP5 NCKAP5L NDRG1 NEB NECTIN1 NEFM NFE2L3 NFIB NHSL1 NPC1L1 NR6A1 NRAP OFD1 OPHN1 P2RY1 P3H2 P4HB PAFAH1B3 PARD6B PC PCCA PDGFD PENK PFKL PGPEP1 PGRMC1 PHETA1 PHKA1 PHKA2 PHKG1 PI15 PIGR PIP5K1C PLA2G15 PLCB4 PLCL1 PLEKHH3 PLEKHM3 PLSCR4 PLXNA4 PMEPA1 POLM POLR3B POPDC2 PPFIBP2 PPM1K PPP1R1A PRDX3 PRELID2 PRELP PRG4 PRICKLE3 PRKCB PRKDC PRKG2 PRRG2 PSAT1 PTPRB PTPRG PXDC1 RAB11FIP1 RAB11FIP4 RAB17 RAB43 RAD51B RASGEF1A RASSF10 RASSF8 RBMS1 RBMS3 RECK REEP4 RELN RHBDF1 RHOD RHPN2 RILP RIMS1 RIN3 RNF128 RNF144B RNF19B ROBO1 ROR1 RSRC1 RSU1 RTN2 RTN4IP1 S100G SAC3D1 SCIN SCN3A SDC1 SEC16B SELE SELL SELP SEMA3A SEMA3D SERPINE1 SERTAD1 SGCD SGIP1 SGPL1 SGPP1 SHF SHMT2 SIPA1L2 SLC16A5 SLC24A2 SLC25A12 SLC25A21 SLC25A27 SLC28A2 SLC2A12 SLC2A6 SLC30A2 SLC35E4 SLC38A4 SLC39A10 SLC51B SLC5A7 SLC5A9 SLC6A6 SLC7A11 SLC7A14 SLC7A7 SLC9A7 SLIT2 SMG5 SMIM24 SMPD3 SND1 SNTB1 SNX11 SOCS2 SOCS6 SOSTDC1 SOWAHC SPARCL1 SPATA2L SPHK2 SPTLC3 SRBD1 SRC SRR SSPN ST3GAL1 STAB1 STEAP4 STK32A STMN2 STON2 STOX2 SUGCT SULF1 SV2C SVEP1 SYNPO SYT1 TAP1 TAT TBC1D4 TBC1D5 TBX3 TCF4 TCN2 TEAD4 TENM2 TENM3 TFCP2L1 TGFBR3 THRB THSD7A TIMP3 TJAP1 TJP3 TLL1 TLR4 TLR5 TM6SF2 TMCC1 TMEM41A TMTC2 TNFAIP3 TNFRSF11A TNFRSF12A TNK1 TRABD2B TRIM37 TRIP10 TRPC4 TRPM4 TRPV5 TSHZ2 TSPAN13 TSPAN7 TSPO TTC21B TTC7A TTC7B TTPA TTYH2 TUBB4A UBE2L6 ULK4 VPS13C VWF WDR35 XKR9 XPNPEP2 XYLB XYLT2 ZBTB16 ZBTB20 ZC4H2 ZDHHC23 ZEB1 ZNF438 ZNF521 ZP2 ZYX

Column: 41598_2018_33975_MOESM2_ESM.xlsx-Table_S5-Unnamed_1
Caption: Datasets S1-S9
Genes (342): ABCA6 ACTR6 ADAM28 ADAM8 AGT AKAP7 ALDH1A1 ALG14 AMOTL2 ANKRD50 ANLN ANXA1 AOC2 ARG1 ART4 ASF1B ASPM ATF3 ATG4A AURKA B3GALT2 BACH1 BCAS3 BCOR BCORL1 BDH2 BLTP3A BMP2 BTRC BUB1 C1QTNF7 C1orf116 C2orf76 C6orf132 CA4 CADPS2 CAMKMT CAPN15 CASP6 CC2D2A CCDC137 CCDC146 CCDC149 CCDC181 CCL20 CCNB1 CCNB2 CCND3 CCNF CDC25B CDCA5 CDCP1 CDKAL1 CDKN1A CEP55 CETN3 CHKA CKM CLDN2 CLDN4 CLEC6A CLIC2 CMSS1 CNKSR3 COQ3 CPA3 CREB3L4 CREG1 CRKL CSPP1 CSRNP2 CSTPP1 CTNND2 CUEDC1 CXCL8 DCBLD1 DDIAS DDX25 DDX60 DENND2C DEPDC1 DLK2 DNAH3 DNMT3B DPCD DRC2 DTWD1 DUOX2 DUSP5 DYNC2LI1 DYRK2 E2F2 E2F3 EAF2 EFCAB7 ELMO1 ELP4 EMC2 ENC1 EPHA2 EPHX3 EPHX4 ESD ESYT3 FAM117B FAM184A FBXO30 FGF18 FIG4 FKBP14 FLRT3 FMO2 FOSB FOSL1 FOSL2 FOXM1 FRY FSTL3 FTO G0S2 GALK2 GALNT15 GALNT18 GAS2 GAS6 GATM GDF9 GEM GJB2 GJB3 GJB4 GLDN GLS2 GMPR2 GOLPH3L GRB14 GTF2H4 GUCA2A GUCA2B H2AC20 HAPSTR1 HASPIN HBEGF HIC2 HJURP HLTF HNF1A HOXA7 HS3ST1 HSD11B2 HSPA12A ICOS IFNAR2 IFNLR1 IFT88 IKBKE IKZF3 ILDR1 IRF1 JAG1 JCHAIN KANK3 KCNG1 KCTD20 KDM2A KDM3A KHDC4 KIF18B KIF20A KIF23 KIF2C KIFC1 KNSTRN LARGE1 LMNA LMO3 LONRF1 LPL LPO LRP2BP LRRC3 LRRC4 LYRM7 MAB21L4 MAFB MAGI1 MAML1 MC5R MCM10 MEX3C MGP MIDEAS MIDN MINDY4 MIX23 MKS1 MNAT1 MORN2 MORN5 MOXD1 MRAS MYBL2 MYRIP N4BP3 NDC80 NDRG1 NFIL3 NFKB2 NIPAL1 NKAP NME7 NPC1L1 NPNT NR1D1 NR4A2 NSMCE2 NTN4 NUBPL NUDT12 NUDT13 NUDT7 NUFIP2 OVOL1 PARD6B PARPBP PCCA PCDH1 PEDS1 PELI1 PHF13 PIK3C2G PIK3IP1 PIN4 PLA2G4F PLAGL2 PLCL2 PLEKHB1 PLEKHD1 PLEKHO2 PLK1 PLXNA1 POLH PRKCA PSAT1 PTHLH PTK6 RAD54L2 RAP2A RARS2 RBM15 RBM38 RC3H2 REST RHBDF1 RHPN2 RND3 RNF19B RPF2 RPH3AL RRAD RRAS2 RSRC1 RTL5 RUNDC3B S100A14 SAMD15 SCNN1G SDC1 SERPINB7 SERTAD2 SLC25A25 SLC2A6 SLC30A1 SLC30A2 SLC30A8 SLC6A14 SLF1 SNRK SNX16 SOCS6 SOWAHC SPA17 SPAG1 SPATA2 SPINK1 SRBD1 SRD5A2 SSBP2 ST3GAL1 STEAP3 STK17B STX18 STYK1 SUGT1 TADA1 TBC1D5 TBX3 TEAD4 TECTB TENT4B TGIF1 TGIF2 TGM1 THADA THBS1 TIMM21 TMEM255B TMPPE TNFRSF11A TNFRSF12A TNFRSF17 TNFRSF1B TNRC6C TOB1 TP53BP2 TPH1 TRAF6 TRDMT1 TRIB1 TRIM25 TRMO TROAP TSC22D2 TSHZ2 TSKU TUBGCP5 UBE2C UQCC1 VPS50 WDR27 XRCC4 ZBTB2 ZBTB34 ZBTB39 ZBTB41 ZBTB8A ZCCHC2 ZNF304 ZNF318 ZNF438 ZNF445 ZYX

Column: 41598_2018_33975_MOESM2_ESM.xlsx-Table_S6-Unnamed_1
Caption: Datasets S1-S9
Genes (364): ABCA6 ABCA9 ABCD1 ABCG8 ABI3BP ACKR5 ADGRF3 ADGRL3 ADGRL4 AFG1L ALDH1A1 ALDH3A2 ALOXE3 ALS2 AMOTL2 ANGPTL1 ANO6 ANXA1 ANXA5 AOC2 APOA1 APOH ARB2A ARL10 ARMC12 ARMC9 ART3 ART4 ASPN ATG7 B3GALT4 B4GALT6 BABAM2 BMX BSND BTNL2 C2orf76 C3orf52 CA4 CACNA1C CAD CADPS2 CALHM5 CAMKMT CAPN13 CAPN15 CAVIN2 CCDC149 CCDC181 CCDC80 CCDC91 CCL25 CCSER1 CD58 CDH16 CDH19 CDIN1 CDK18 CDKAL1 CDKN2B CEP290 CEP41 CETN3 CFAP184 CFTR CHAC1 CHM CHRNB2 CIDEB CILP CIMAP2 CLDN11 CLDN15 CLDN2 CLDN5 CLEC1A CLIC2 CMSS1 CNTLN COL12A1 COL24A1 COL6A5 COPG2 COQ3 CORO2B CPO CREB3L3 CSF3 CSF3R CTNND2 CYP11A1 DCBLD1 DDIT4 DDX25 DDX60 DENND1A DERL3 DIP2C DLK2 DOCK1 DOCK9 DOK4 DYNC2I1 DYNC2LI1 DZIP3 E2F2 EEFSEC EEPD1 EIF2AK4 ELP4 EMB EMC2 EPHA2 F8 FAM107A FAM131B FAM184A FAM229B FARSB FAXDC2 FBLN2 FBLN5 FGA FGB FGG FIBIN FILIP1 FKBP5 FLRT3 FN1 FOCAD FOXP2 FREM2 FRMD3 FRY FTO GALK2 GALNT18 GAS6 GEM GFPT2 GLB1L GPAT3 GPHN GPR84 GRP GSTP1 GULP1 HIC2 HLTF HNF1A HNF4A HOXD8 HPSE HRG HS6ST1 HSPA12A IBSP IFI6 IFT122 IFT140 IGF1R IGSF23 IKBKE IL22RA1 IRF1 ISX ITGB8 ITIH2 JCHAIN JMJD6 JPT1 KANK3 KCNK7 KCNMA1 KLF9 KLHL25 KRT79 KRTCAP3 LARS1 LCT LDB2 LMO3 LPP LRG1 LRP2BP LRRC73 LTBP1 LYVE1 MAFB MAGI1 MAP3K11 MAP9 MBD5 MBOAT2 MCOLN3 MDFI MGARP MGP MINDY4 MMRN1 MN1 MNMIP1 MPP7 MRC1 MRPL10 MTMR11 MYCL MYCT1 MYOF NDRG1 NFIB NME7 NPC1L1 NRAP NUBPL NUDT12 NUPR1 OFD1 OPHN1 OVOL1 P2RY1 P3H2 PABPC4 PARD6B PCCA PDF PDZD2 PFKL PGRMC1 PHKA1 PI15 PIBF1 PIK3CG PIN4 PLA2G4A PLCB4 PLCL2 PLEKHD1 PLEKHH3 PLXNA1 POLA1 POLM POU2AF1 PPFIBP1 PPP1R1A PRELP PRG4 PRICKLE3 PRKDC PSAT1 PTGIS PTPRG PXDC1 RAB11FIP4 RBMS1 REEP1 RELN REM2 RERG RHOBTB1 RILP RIMS1 RMDN3 RNF19B RNF6 ROR1 RRAD RSRC1 RSU1 RTN2 S100A9 SCARA3 SCEL SDC1 SEMA3A SEMA4A SERPINB7 SERPINC1 SERPINE1 SGIP1 SGPP1 SH2D3A SHF SIPA1L2 SKAP1 SLC13A3 SLC16A5 SLC24A2 SLC2A12 SLC2A6 SLC30A2 SLC35E4 SLC37A2 SLC4A4 SLC7A11 SLC7A7 SLC9A7 SLIT2 SMIM8 SMPD3 SNTB1 SNX11 SOCS6 SORBS1 SPATA2 SPATA2L SPINK1 SPMIP3 SRBD1 SRC SSBP2 ST3GAL1 ST6GAL1 STEAP4 STK39 STYK1 SULF1 SVEP1 TAP1 TBC1D4 TBC1D5 TBX10 TBX3 TEAD4 TFCP2L1 TFF1 TGFBR3 TGM1 THADA THRB TJAP1 TLR4 TMCC1 TMEM41A TMTC2 TNFRSF11A TNFRSF17 TNIK TNK1 TOR3A TP53BP2 TPD52L1 TRIP10 TRPC4 TSC22D2 TSHZ2 TUBB4A VPS13C VWF WDR35 WT1 XYLB ZBTB16 ZBTB39 ZC4H2 ZEB1 ZMYND15 ZNF212 ZNF304 ZNF438 ZP2 ZRANB2 ZRANB3

Column: 41598_2018_33975_MOESM2_ESM.xlsx-Table_S7-Unnamed_1
Caption: Datasets S1-S9
Genes (14): ABCG8 BCAT1 BDH2 CA6 CD58 CPO CYP11A1 EGR1 FN1 MSRB2 NR1D1 PLA2G4F SMPD3 SRC

Column: 41598_2018_33975_MOESM2_ESM.xlsx-Table_S9-Table_S9_Details_of_primers_used_for_PCR
Caption: Datasets S1-S9
Genes (5): GAPDH IL22RA1 IRF1 RERG SRC

Column: 41598_2018_Article_33975.nxml--Ensembl_Gene_Name
Caption: – the mitogen-activated protein kinase (MAPK) pathways and cytokine and innate immune responses. Table **2**  RNA-sequencing identified differential expression of transcripts related to the MAPK pathway and to cytokine-related processes, comparing gene expression in the ileum of little brown bats (Myotis lucifugus) infected only with the M. lucifugus coronavirus (Myl-CoV; virus-infected) or co-infected with Myl-CoV and Pseudogymnoascus destructans. The last 2 columns show the same comparisons made after grouping bats that were not exposed to the fungus, and bats that were exposed to the fungus and exhibiting symptoms of WNS (irrespective of their viral infection status)Log2 Fold ChangebMAPK pathway-related transcriptsSTYK1RSU1RRADRERGMAP3K11SRCCytokine-related transcriptsIRF1IFI6IL22RA1SOCS6
Genes (10): IFI6 IL22RA1 IRF1 MAP3K11 RERG RRAD RSU1 SOCS6 SRC STYK1
